Source: Rummagene, which extracts columns of genes from supplementary tables. Genes are given as human symbols even where the study used another organism, and not in the table's order.

Genes (663): AADAC AANAT ABCA13 ABCC10 ABCC6 ABHD8 ABI1 ABITRAM ACAA1 ACAD8 ACADVL ACAP3 ACE ACOX1 ACRBP ACTR10 ADA2 ADARB1 ADGRA3 ADH1A ADRM1 ALDH3A2 ALPK1 AMFR ANKRD26 ANKRD37 ANXA1 ANXA2 AOAH AP1B1 AP1M1 AP3S2 APBA3 APOBR ARHGEF17 ARPC2 ASB1 ASGR1 ASGR2 ASL ASPH ATG14 ATP13A2 ATP6V0B ATP6V0D1 B3GNT3 BAG1 BAG5 BBLN BCAT2 BEX3 BGN BMI1 BOP1 BPHL BPY2B BRAP BRF1 BTBD2 BTG1 BTN3A1 C3 C3orf49 C8A CACNA2D2 CACYBP CALM3 CALML4 CALU CAMK1 CAMK1D CAP1 CAPG CAPN13 CAPN3 CARD8 CASKIN2 CASP14 CAST CCDC170 CCDC22 CCNF CCNQ CCNY CD14 CD244 CD33 CD36 CD3G CD40 CD47 CD7 CD93 CDC42SE2 CDK5R1 CDK5RAP3 CDKN3 CEACAM20 CEP162 CES1 CFAP410 CFAP61 CGRRF1 CHKB CHMP6 CIMAP2 CLCN1 CLCN7 CLDN5 CLN6 CLPB CNTNAP3 COG4 COL8A2 COLGALT1 COLGALT2 COMMD9 COMT CPNE7 CRABP2 CREB5 CRK CRNN CSF2RA CSNK2A1 CSRP1 CSTA CTBP2 CTDNEP1 CTSD CTSG CYB561A3 CYP27A1 CYP51A1 CYP7B1 DAD1 DCX DDX3Y DEFA1 DEFB118 DEFB119 DENND1A DENND4C DGAT1 DHCR24 DHRS3 DHRS7 DHX32 DISC1 DLG5 DMKN DNAAF9 DNAJC11 DNASE1L1 DNMBP DOCK4 DOK3 DOP1A DOP1B DORIP1 DPM2 DPYSL2 DUS3L DUSP3 DYM DYNC1LI1 DYNLRB1 DYRK3 E2F4 ECE1 ECSIT EDARADD EHBP1 EIF1AX EIF1AY EIF5A2 ELOA2 ELOVL1 EMC3 ENKD1 ENO1 EPHB1 ERGIC1 ERI1 ESR2 ETHE1 ETS1 EXT2 F12 F5 FADS1 FAM120B FAM20C FAM50A FAM53C FAM89B FAM9B FCN1 FCN2 FDPS FGFR4 FGR FMO1 FOSL2 FOXO1 FSCN1 FUCA2 FUOM FUT4 FXYD6 GABRQ GALK1 GALNT17 GAPDH GASK1B GATAD2B GBA1 GBP4 GDAP2 GEMIN7 GFOD2 GGA2 GGPS1 GGTLC2 GHDC GHRL GIMAP7 GLT1D1 GLTP GLYATL1 GNA15 GNB3 GPAA1 GPAM GPAT4 GPR162 GPR25 GRIK5 GRK5 GSTM4 GSTP1 GSTT2 GYPA H1-3 H2AC12 H2AC17 H2AC21 H2AC25 H2AC7 H2AC8 H2BC12L H2BC13 H2BC15 H2BC17 H2BC21 H2BC26 H2BC3 H2BC5 H2BC9 H3-7 H3C10 H3C15 H3C7 H4C13 H4C14 H4C3 H4C8 HAPLN2 HCK HDHD5 HES5 HEXB HGS HIVEP2 HK3 HMGN1 HMGN2 HNMT HNRNPC HNRNPR HNRNPU HOMER3 HOXC4 HP HPR HPS1 HPSE HSF2 HSPA1L ICAM3 ICAM5 IDH1 IDH3B IFFO1 IFRD1 IGFBP2 IGSF22 IK IL10RB IL13RA2 IL17RA INTS12 INTS7 ITGA5 ITM2B JADE1 JAML KCNMB4 KCNQ5 KCTD15 KDM5D KIAA1755 KIR2DS4 KIR3DL2 KLB KLHL42 KLK15 KPNA1 KRT1 LAIR1 LAPTM5 LAT2 LCP1 LDHB LDLR LDLRAD4 LGALS1 LHB LIG1 LIN52 LIPC LIPE LMAN2L LPCAT3 LRIG1 LRRC18 LRRK1 LRRN1 LSM1 LTBR LYRM2 MACROH2A1 MAD2L2 MAN2B1 MAN2C1 MANBAL MAP2K2 MAPKAP1 MAPKAPK3 MAX MCEMP1 MCOLN1 ME3 MEAF6 MGAT1 MGST1 MID1IP1 MIER1 MINDY1 MINDY3 MLX MMAB MMD MOB3A MROH6 MRPL45 MRPS18B MRRF MTCL2 MUC17 MVP MYH10 MYL7 NADSYN1 NAV1 NBEAL2 NCDN NCF1 NCF4 NCLN NDST1 NDUFA6 NDUFS2 NEFL NETO2 NFKBIE NIBAN2 NICN1 NIN NLRP12 NMNAT1 NOD2 NOL3 NOTCH1 NPL NPM1 NPR2 NT5C3A NTN3 NUDCD3 NUDT14 NUDT2 OAF OBSCN ODC1 OPLAH OR4N4 OR7D2 OSGIN1 OTP OXNAD1 P2RX7 P2RY13 P3H1 PACS2 PAIP2 PAQR5 PBX4 PCNP PDE3B PDXK PDXP PF4 PGD PGM2 PHKG2 PHTF2 PIGS PIK3AP1 PISD PLA2G15 PLA2G2A PLA2G7 PLAAT4 PLAU PLEKHM2 PLEKHO2 PLOD1 PLPP1 PMM2 PNMA1 PNPLA2 PNPLA6 POP1 POP4 POPDC3 POU2F2 PPFIA1 PPM1M PPP1R12C PPP4R1 PPP6R2 PRAM1 PRB1 PRKAB1 PRKCQ PRL PSMA8 PTAFR PTMA PTPN6 PTPN9 QSOX1 RAB11A RAB33B RAB39B RAB3D RAD51D RANBP3 RAP1B RASSF4 RBBP7 RBM11 RBPJ RBX1 RDH5 RELT RESF1 RETN REXO1 RFC4 RFX5 RGMB RGS10 RGS14 RGS18 RGS3 RIN2 RMND5B RNASE2 RNF121 RNF123 RNF135 RNF166 RPA1 RPS2 RPS26 RPS4X RPS6KA1 RPS6KA4 RPS6KC1 RRAGD RRP15 RTN1 RXRA S100A11 S100A12 S100A4 S100A8 S100A9 S100B SASH1 SAT2 SCAF8 SCML2 SCRN2 SELENBP1 SEMA4A SERPINB6 SERPINB8 SERPING1 SETDB1 SF3B4 SFTPD SFXN5 SGSH SH2D2A SH3BP1 SH3GL3 SIGLEC9 SIK2 SIRPB2 SLAIN2 SLC11A1 SLC12A4 SLC12A9 SLC16A3 SLC16A6 SLC1A2 SLC24A4 SLC25A3 SLC25A37 SLC26A6 SLC27A3 SLC2A6 SLC35B4 SLC39A1 SLC39A6 SLC43A2 SLC46A2 SLC6A20 SLCO3A1 SLFN12 SMARCD1 SMPD2 SNAPC2 SNUPN SNX15 SNX17 SNX7 SOAT1 SOD1 SOX1 SPA17 SPDL1 SPEG SPSB4 SPTBN1 SPTLC3 SQOR SRA1 SRD5A1 SSH3 SSNA1 ST13 ST14 ST3GAL1 ST3GAL6 STXBP2 STYK1 SUMF1 SUSD4 SYAP1 TAF4 TAF9B TALDO1 TAX1BP3 TBC1D2 TBC1D8B TCIRG1 TCP10L TFAP2E TFR2 TIMP3 TLE3 TLR5 TMEM140 TMEM50A TMEM80 TMEM81 TMSB4X TNFSF13 TNPO3 TOX4 TPM2 TRIM46 TRPM2 TSHZ3 TSPAN14 TSPAN17 TSPO TTC39A TTLL4 TUBA4A TUBB2A TUBG2 TWF2 TYK2 UBAC1 UBE2J2 UBL4A UBQLN3 UEVLD UFSP2 ULK1 UNC45A UQCRC1 VAV1 VDAC3 VENTX VHL VPS16 VPS26B VPS39 VPS52 VSIR WAC WDR41 WIF1 WIPF1 WSB1 XCR1 XPC XPO7 YIPF5 YPEL5 ZBED8L ZBTB47 ZBTB48 ZFHX3 ZFPL1 ZFR ZKSCAN4 ZMYM2 ZNF407 ZNF441 ZNF513 ZNF740 ZSCAN18 ZSCAN21 ZSCAN9 ZXDC ZYX
Column: mmc6.xlsx-GSE10195-Table_S5_Differentially_expressed_genes_from_the_dataset_GSE10195

Paper: PMC12955253
